Paper: PMC6321451
Source: Rummagene, which extracts columns of genes from supplementary tables. Genes are given as human symbols even where the study used another organism, and not in the table's order.

Column: ijms-19-04075.nxml--Unnamed_0
Caption: found in the terminal loop or stem portion of miRNA precursors are shown in **Table 1**  Known motifs in miRNA precursors recognized by protein regulatorsTerminal LoopHuRKSRPLin28MBNL1MCPIP1DGCR8MATR3ZC3H7YBX1TRIM71PTBP1/3StemDDX17RbfoxSMADCELF1/2ZC3H10SRSF3
Genes (11): DDX17, DGCR8, KHSRP, MATR3, MBNL1, SRSF3, TRIM71, YBX1, ZC3H10, ZC3H12A, ZC3H7A
